Source: Rummagene, which extracts columns of genes from supplementary tables. Genes are given as human symbols even where the study used another organism, and not in the table's order.

Genes (522): OR51E2, ADIPOQ, ABCA12, APOL6, ANO4, DISP3, SCIMP, ATP11C, SSTR5, LRAT, GBA1, EPHB2, SLCO1C1, PLA2G3, TLCD4, PRELID3A, ITPKA, PMP2, PAX2, B3GNT5, GDPD1, KMO, GJB6, TRIM16, MAP2K3, MYD88, SELENOM, OSBP2, SNAI2, IKBKE, AGPAT4, TTPA, ERRFI1, ZNF703, STC2, PTK7, OXTR, IRF8, GCKR, DGKI, CPS1, NEFL, APOA4, LY96, ILDR1, PGAP4, ADAMTS13, SFRP1, ADCY6, SQLE, SRARP, CRP, NKX3-1, APOC4, ACSM2A, ALOX15B, CYP4A11, CALCR, TBXA2R, CRYAB, BRINP1, SORL1, CYP2E1, NCOR1, GHRHR, SLC10A4, IL6, IRAK1, DKK1, LPIN2, MOGAT2, ALPL, GIP, ADORA1, APOA1, PABPN1, ABCA3, GPR83, CYP26A1, ADH4, NOTUM, WNT2, PLA2G4E, OXT, HAMP, INPP5J, MFSD2B, RIDA, SCGB1A1, APOC3, THEM5, HOXA11, SPON2, LRP8, NUGGC, FABP1, NDUFA13, E2F1, PPARGC1A, ELOVL7, UGT1A1, NOS2, GOT2, PIGZ, PLIN2, HMGB2, IL1B, SPTSSB, CCN1, PDCD1LG2, SOCS6, LOX, PNRC1, PLCD4, SMYD3, CYP4F2, LCAT, EGLN2, TCF21, DEFA3, HOXA13, EZH2, PAFAH1B3, GAL3ST1, SLC27A6, WNT3A, FLT3, ST3GAL6, MYC, TAT, PIK3R2, FITM1, PEMT, ENPP6, PCSK1, HAND2, RBP2, PITPNM3, GCH1, CERKL, LILRA2, CRABP1, MAP1B, PRKAA2, PIP5KL1, ITGA2, KIF18A, TNXB, DUSP10, PDGFA, HOXD13, ATP10A, G0S2, SLC4A1, CCL3, MPO, DAGLA, PNPLA5, BCHE, RET, GABRB1, SOX10, RXRG, ATP8B3, THBD, SERPINA12, PLSCR4, IL12A, MICB, NR3C2, RGN, APOD, ZFP36L1, ACOX2, SSTR3, PIGU, EGF, AR, BDKRB2, COL1A1, RBP7, GLA, NEU1, WNT7A, GPD1, TREM2, S100A14, PTGIR, PLCB1, SPHK1, SLCO1B1, SLC5A8, SOX9, CPT2, SGK1, PSAPL1, CXCL2, LDLR, PLPPR1, GALR2, CSF3, FABP6, DIO2, TNFSF4, DNAAF4, PLAAT3, PON1, B4GALNT2, SEMA3B, CHKB, ACACB, EPHX2, PLA2G4D, ABCC10, KLF4, TEAD2, FABP5, ISL1, TTC39B, ALDH3B2, SMIM22, TYMS, GJB2, PF4, PDGFRB, SMARCD3, SGPP2, CERS3, MALRD1, ACSL1, GPX8, WNT8B, CXCL5, CFTR, SLCO2B1, ANKRD1, ACSM1, SLC27A2, ABCC8, HHATL, ZFP36, PLPPR4, CRHBP, NR4A1, APOA5, NFIL3, SGMS2, BMP4, PLA2G2C, ACADM, AQP3, SLCO2A1, ABCA4, ARG1, GULP1, CSF1R, CETP, MFSD2A, PHEX, ANTXR2, SYP, MT-ND3, ABHD6, AKR1C2, AICDA, DGAT2L6, ST6GALNAC4, NODAL, SLC51B, ADAM15, SPP1, CISH, CDS1, FGF19, RHOXF1, PSPH, APOL1, SPNS1, ADCY8, CYP39A1, ELOVL3, SELP, ESYT3, IRGM, STRA6, SRD5A2, HPGD, HTR1B, LPL, PGP, ST6GALNAC5, C1QTNF1, TXNRD1, ABCA8, CEL, CLDN4, PTGFR, S100A7, CD274, APOF, OPRL1, PIM1, SLCO1B3, ANXA13, NKX2-2, SST, TESC, TH, ANGPTL3, GRAMD1C, AGL, ST8SIA6, GOLGA7B, STC1, NKX2-3, RBP4, GDAP1, LILRB1, DRD4, CYP27B1, ZDHHC22, C1QTNF3, VLDLR, AXL, NOCT, UCN, PKN1, IL1RN, GDPD3, HMGCS2, FZD10, BDKRB1, FOXO1, CCL2, SERPINE1, STARD5, WNT6, SOCS7, PNPLA7, ME1, SOCS3, PIGC, STARD6, NR2E1, PDX1, FOS, ACE, PDK4, ASCL1, PCK1, GPAT3, PLPP2, ADM, OSR1, SRC, CAMP, SLC27A5, TLCD1, PTGES, CYP7A1, ACSM3, ALAS1, ANG, PLPP3, ELOVL4, DGKK, LIPG, H2AZ1, CERS1, CYP8B1, ACADL, POLD1, PLA2G4C, TLCD3B, ATF3, LPA, OLR1, ESR1, MTMR11, PCK2, BCKDHB, SMPD3, GAL3ST2, THRSP, CAT, PLPP4, ACVR1C, ARNT2, CMPK2, NR4A3, MTTP, FOSL1, ERLIN1, ATP1A2, OSBPL3, WNT11, FASN, STRA8, CD24, YJEFN3, PLA2G4F, MRC1, B4GALNT1, TM6SF2, ABCC4, SELE, TRIM6, ATF5, ANXA2, A2M, HOXA10, BGLAP, CPT1B, IHH, PAQR8, TRIB1, PROCA1, SCP2, SOAT2, PTGER2, UGT8, APOH, FMO1, CRH, GPAT2, CYP2W1, SCGB2A2, GAL3ST4, MOGAT3, LTK, SULT2A1, BRINP2, PPBP, PTGS2, FUT2, BRINP3, AVPR1B, PIK3C2G, TSPO2, GPAA1, EFNA5, LPCAT1, FBXO32, FGF23, PYCARD, PLA2G6, MTMR7, CCNA2, AHRR, THBS1, SLC22A4, DNMT3A, CYP19A1, CA9, SLC44A5, NR0B2, IL37, EDNRB, GLUL, DEFA6, CWH43, MDK, TACR1, SCGB2A1, HSD17B13, SOCS2, TLR4, SMPDL3B, ALOX15, ST8SIA5, ATP8A2, GRAMD1A, FOXH1, REN, ASS1, INHBA, FOSB, AKR1C3, HOXB13, TRPC5, PLA2G1B, TNFSF11, GHR, NQO1, CYP24A1, SLC10A1, ACTA1, SIK1, PLPPR2, XKR5, NAAA, UCP1, NMB, S100A8, GJB3, LEP, FHL2, ANO9, RBP5, AGTR1, CNR1, FABP7, GIPR, CD180, GNRH1, IL10, ERFE, AVPR1A, NPAS4, BMP7, NR0B1, FABP4, CD14, AANAT, PCNA, CD81, HTR2C, PLCH2, GAL, SRD5A1, CHKA, B3GALT1
Column: Table_3.xlsx-Sheet1-LRDGs
Caption: in follow-up analyses. Detailed information on immune- and lipid metabolism-associated genes is provided in **Supplementary Table 3**  Click here for additional data file

Genes (395): RNASE3, NTS, BIRC5, ESM1, IL18R1, ACTA1, BMPR1B, ACVR1C, CMTM6, NR4A2, LHB, MMP9, BACH2, SAA1, GDF6, NRG1, INSL6, TNFRSF9, R3HDML, RBP2, CCL13, GUCA2A, VIPR1, IL10, PROK1, IL1B, MICB, ESR1, XCR1, MBL2, TGFBR3, CSF1R, OBP2A, IL17B, PTHLH, CSPG5, LEP, PDYN, CACYBP, FCN2, FGF4, ARG2, PI15, GBP2, S100A7, FGF23, IGF2, DLL4, FPR1, NODAL, SEMA6D, MAPT, FPR2, CCL15, AMBN, HTR3A, FCGR3A, FCGR2B, LCN2, FGA, GHRHR, NDRG1, TLR3, JAG2, ABCC4, C5AR1, IL19, PSMD4, ADM2, SEMA3F, PDGFA, IL1RN, PTGS2, PDIA2, GDF3, NR0B2, GIP, GDF2, CCR9, TMSB10, KITLG, PLXNA3, PAEP, TPM2, COLEC12, RBP5, RAET1E, TMSB15A, SEMA3B, CD81, RLN3, GDF5, LAT, SST, SCTR, DMBT1, STC2, IL3RA, FGF3, IL1RAP, AZU1, ANGPTL1, LPA, LIFR, NFATC4, GLP1R, NR1I2, BMP5, ARTN, CST4, NR2E1, IL11, CALCA, SHC4, CRP, INHBA, RFX5, PAK6, CXCL14, OPRL1, RSAD2, LGR5, CMTM5, PTGFR, KLRD1, RETNLB, RBP7, HTR3B, CD1D, NPPB, ANGPTL3, STAB2, DUOX1, MC1R, ULBP2, TSLP, ROBO1, FCGR3B, CD4, CCL3, PTGDR, PDCD1, QRFP, PTGDS, IL17D, CALCR, RBP4, IL17F, PRKCB, APOBEC3A, ANGPTL6, CCR3, DEFA3, TNFSF15, SEMA3G, MASP1, UMODL1, OXT, LECT2, S100A10, NR3C2, SOCS3, FABP7, CAT, REG1A, GLP2R, IL31RA, S100A2, NTF3, SDC4, AMHR2, CRABP1, NDP, LYZ, EDN3, ANGPTL7, IKBKE, NOX5, IL13RA2, CCR10, CSF3, FGF17, FGF13, MTNR1B, SPP1, IL12A, OASL, GAL, TNFRSF4, IL31, SCGB3A1, ADIPOQ, SEMA5B, SORT1, PCSK1, THBS1, CETP, FABP6, PGLYRP1, CCR8, DEFA6, CXCL17, MCHR1, NCR1, CRHR2, FAM3B, SCG2, NR0B1, TEK, ADRB1, CCL25, CRLF2, CAMP, FLT3LG, AZGP1, PRKCG, RFXANK, S100A12, SEMA3A, BMP10, NR5A1, AGTR1, TNFSF9, AVPR1A, PROK2, PTH2R, IGF1, LTBP2, NRG2, PI3, TACR1, PCSK2, INHBC, UTS2, DKK1, FABP4, CCL20, CRLF1, SH2D1B, NPY, PLXNB3, CELA1, KIR2DL1, NGFR, PGLYRP2, TNFRSF11B, ALB, AMH, MMP12, FABP5, GCGR, CRH, FGF12, BMP4, CCL23, ADRB2, SEMA6C, PAK3, S100A14, REG3G, EDNRB, MDK, CMTM4, FLT3, RXFP1, APLN, STC1, S100A8, MARCO, CHP2, HLA-DOB, S100A1, CD244, PMP2, IL33R, CCL2, S100P, PIK3R2, SEMA4F, S100A3, BLNK, CCL4, IL2RB, FGF22, CRIPTO, TNFSF4, NOS2, GNRH1, NPPA, CXCL2, RXRG, SPINK5, LEAP2, EGF, CLEC4M, GIPR, VGF, IL5RA, KCNH2, GHR, PGC, ORM2, CD14, BMP8A, PTGER2, A2M, GAST, TNFRSF25, DEFB132, PDGFRB, AVPR2, ADM, TFR2, OXTR, TUBB3, CLDN4, CXCL5, JUN, LCNL1, CHGB, DUOX2, GCG, SAA2, CCL26, ULBP1, AR, INHA, HMOX1, COLEC10, PTH1R, MPO, OLR1, NOX4, GALR3, HGF, NR4A3, AGTR2, TNFSF11, KIR3DL1, PF4, GDF10, NR6A1, PLXNC1, FOS, TLR4, MAP2K1, CD70, IL6, TNFRSF18, SFTPA2, PLXNA1, PDGFRA, NMB, SRC, TNFRSF19, IL33, BMP8B, CTLA4, NAMPT, NR4A1, MUC5AC, HAMP, GRP, IL21, APOH, PGF, SSTR5, CALCB, SHC3, FIGNL2, CCR1, HRG, CHGA, CXCL12, BMP7, LCN1, FGF19, UCN2, GREM2, MLNR, HTN3, PPBP, CTSE, GALR2, S100A6, SEMA7A, PGLYRP4, GHRH, APOD, UCN, ORM1, AVPR1B, KLKB1, PDGFRL, PPP3R2
Column: Table_3.xlsx-Sheet1-IRDGs
Caption: in follow-up analyses. Detailed information on immune- and lipid metabolism-associated genes is provided in **Supplementary Table 3**  Click here for additional data file

Paper: PMC10279962 (part 2 of 2)
